Paper: PMC9114348
Source: Rummagene, which extracts columns of genes from supplementary tables. Genes are given as human symbols even where the study used another organism, and not in the table's order.

Column: DataSheet2.XLSX-Supplementary_Data_S2-Supplementary_Data_S2
Caption: Click here for additional data file
Genes (50): KIT TRPM1 UGT1A1 VAT1L SH2D5 FABP4 FGF23 SNAI3 SLC9A3 PRKG2 UPP1 DCT PMEL CACNG4 CDHR1 C16orf89 MLANA TYR IGF2BP2 TMCC2 SLAMF6 TMEM176B SLC24A5 CALHM6 MYH1 KRT6B CYP2B6 COL9A1 MC1R PPP2R2C CXCL13 MMP3 GPR143 BBOX1 IGFBP2 IL36A MS4A1 CRYGS CXCL9 FABP7 GIMAP7 CD180 HSD17B13 MSLN PI3 C4BPA MMP9 ARG1 ANGPTL7 MMP13

Column: DataSheet3.XLSX-Supplementary_Data_S3-Unnamed_1
Caption: Click here for additional data file
Genes (147): SNX22 ADIPOQ PLA2G5 SLURP1 F5 TMEM176B FGF23 TREM2 IFI27 COL9A1 CRYGS CST7 NGF VAT1L MLANA SCIMP PPIG CBLN2 P2RY6 CCN5 AQP4 LIMD2 CD37 POU2AF1 GPR65 FGD3 FCAMR LVRN SLC16A9 RGS20 RGR HSD17B13 CD5 TNNC2 IKZF1 IL2RB TRPM2 FCMR FABP4 CD79B UBASH3A CXCL13 GJB2 CLDN23 PDCD1 CXCL10 ISG15 GP2 PITX2 ASIC3 TNFRSF13B ANGPTL7 UGT1A1 PAX3 SULT4A1 SNAI3 GIMAP4 KRT6B IFI6 MAP4K1 ZC3H12D CNNM1 ARSB CORO1A TREML2 TIMD4 COTL1 PTPN7 AKR1B1 GNLY SASH3 CD2 CACNG4 TMEM176A SPIB C1QTNF9 ELL3 TNFRSF13C FAM180A SOX10 WNT3 IL36A MS4A1 SLAMF7 CD1D CD180 SAA2 CD4 CFAP74 IL21R CRIP3 MANEAL DMRT2 LRRC3 TMCC2 GRAP TIGIT CD22 FAM124A GPR143 PAX1 CD209 DENND1C RHOH SNX20 SLC5A9 KRT77 NCF2 GPR132 C4BPA WAS PRKCB MSLN VPREB1 WNT16 CCR7 GCSAM GIMAP7 CITED1 IGFBP2 CD79A CXCR5 CDA LPXN FCRLA CCL19 GPR25 GABRD PIP PGLYRP4 FABP7 MC1R PLA2G2A PMEL CD27 CALHM6 TRAF3IP3 IL2RG OTOP3 DACT2 IKZF3 SEPTIN1 NEUROD2 FCRL1 SIT1 SLAMF1 APOL3
